Paper: PMC11416256
Gene lists read by software from the paper's tables and supplementary files (Rummagene). Names were converted to human gene symbols, whatever the organism studied; row order is not kept.

Column: main.nxml-Table_1-Target
Genes (9): ABL1 ANXA5 CASP3 HSP90AA1 LCK MAP2K1 MAPK1 PIK3R1 RAC1
